Paper: PMC5332008
Gene lists read by software from the paper's tables and supplementary files (Rummagene). Names were converted to human gene symbols, whatever the organism studied; row order is not kept.

Column: sdata201721.nxml--Gene_ID
Caption: lines is on-going. The CRISPR (Sigma) sequences utilized in these experiments are presented in **Table 3**  Knockouts of the top 10 hits identified by the primary and validation RNAi screens were generated in Vero cells using CRISPR-Cas9NEU2NAT9SVOPLCOQ9NDUFA9
Genes (10): COQ9 WDR62 RAD51AP1 NAT9 COX20 NEU2 NDUFA9 SVOPL LRGUK CDK6

Column: sdata201721.nxml--Gene_Target
Genes (20): MAPK6 GRPR CFAP58 NAT9 LRGUK RFXAP CDK6 COX20 DPH7 SVOPL SMARCA4 COQ9 NEU2 IQCN WDR62 CCDC191 CRISP3 RAD51AP1 NDUFA9 GEMIN8

Column: sdata201721.nxml--Gene_symbol
Genes (5): NAT9 NDUFA9 COQ9 NEU2 SVOPL
